Paper: PMC8254043
Gene lists read by software from the paper's tables and supplementary files (Rummagene). Names were converted to human gene symbols, whatever the organism studied; row order is not kept.

Column: mmc2.xlsx-Brain_Full-Unnamed_19; mmc2.xlsx-Brain_Full-Unnamed_20; mmc2.xlsx-Brain_short-Prey_gene_symbol
Caption: Multimedia component 2
Genes (12): BMP7, CAMK2A, CMPK1, DBI, DCAF8, KIF1A, MFN2, MPHOSPH6, STAU1, TATDN1, TPR, TRAK2
